Gene lists read by software from the paper's tables and supplementary files (Rummagene). Names were converted to human gene symbols, whatever the organism studied; row order is not kept.

Genes (43): ACSL3 ASXL1 BRAF CAMTA1 CARD11 CCNB1IP1 CDH11 CHN1 CRTC3 EBF1 EPS15 ETV6 FHIT FOXP1 GNAQ GOPC HIP1 LASP1 LHFPL6 LIFR LPP MDM4 MLH1 MSI2 MYB MYH11 NCOA1 NF1 NSD1 PAX5 PAX7 PBX1 PDE4DIP PRDM1 RAF1 RANBP17 ROS1 RUNX1 TAF15 TMPRSS2 VTI1A WWTR1 ZNF521
Column: pone.0095783.s006.xlsx-Table_S3-Patient_No_1
Caption: (Figure S2). A list of the cancer genes with concurrent LOH is tabulated in **Table S3**  Gene region concurrent LOH of 3 IDC patients with sequencing results. (XLSX)  Click here for additional data file

Genes (70): ABL2 ALK ARID2 ARNT ATIC ATM BCL2 BCL9 BMPR1A BRCA2 BUB1B CAMTA1 CARD11 CBLB CCND3 CDH1 CDK12 CLTC CREB3L2 DDX10 EGFR EML4 ERBB2 ERG ETV6 EXT1 FANCA FHIT FLI1 FNBP1 FOXP1 GAS7 GATA3 GNAQ HMGA2 ITK KRAS LHFPL6 LPP MAF MAP2K4 NCOA1 NF2 NFIB NR4A3 NUP214 NUTM1 PAFAH1B2 PAX3 PBX1 PDE4DIP PDGFRA PIK3R1 POU2AF1 PRDM16 RAF1 RAP1GDS1 RARA REL RUNX1 SET SETD2 SUFU SYK TCF12 TCF3 TMPRSS2 TPM4 TRA WIF1
Column: pone.0095783.s006.xlsx-Table_S3-Patient_No_2

Genes (47): AFDN AKAP9 BRCA1 BRIP1 CAMTA1 CARD11 CBFA2T3 CCND3 CREB3L1 ERBB2 EZH2 EZR FHIT FNBP1 GAS7 GATA3 GPHN HIP1 IL21R KMT2C LASP1 LHFPL6 LPP MAP2K4 MDM4 MITF MLLT10 MN1 MSH6 MSI2 NFIB NOTCH1 PAX5 PAX7 PDGFRA POU2AF1 PRDM16 RARA RPN1 RUNX1 SETD2 SMARCB1 SUZ12 TCF12 TOP1 TRA WRN
Column: pone.0095783.s006.xlsx-Table_S3-Patient_No_3

Paper: PMC3991715
